Paper: PMC9886283 (part 200 of 238)
Gene lists read by software from the paper's tables and supplementary files (Rummagene). Names were converted to human gene symbols, whatever the organism studied; row order is not kept.

Column: Table1.XLSX-target_module_dn_symbol-Unnamed_159
Caption: Click here for additional data file
Genes (2473): AACS AARS1 AASS AATF ABCA2 ABCA8 ABCB9 ABCC10 ABCD2 ABCE1 ABCF1 ABHD11 ABHD18 ABHD2 ABHD3 ABHD8 ABI2 ABI3BP ABL1 ACACA ACAD10 ACADL ACADM ACADVL ACAT1 ACBD3 ACE ACO2 ACOT11 ACOT13 ACOT9 ACSF2 ACSL1 ACSL3 ACTL6B ACTMAP ACTN3 ACTR1B ACTR6 ADAM10 ADAM22 ADAM9 ADAMTS1 ADAMTSL2 ADARB2 ADCY2 ADCY3 ADCY8 ADGRE5 ADGRF5 ADH5 ADI1 ADISSP ADPRM ADTRP AEN AFF1 AFTPH AGFG2 AGO3 AGPAT1 AGPAT2 AGPAT5 AHCYL1 AHDC1 AIMP1 AIMP2 AK2 AK4 AKAP5 AKAP7 AKIRIN1 AKR1B1 AKR1B10 AKR1C1 AKR1C3 AKR7A2 ALAS1 ALDH18A1 ALDH1A1 ALDH3A1 ALDH3B1 ALDH3B2 ALDH7A1 ALDH8A1 ALMS1 ALOX12 ALOX5 AMBRA1 ANAPC13 ANAPC15 ANKHD1 ANKRD1 ANKRD26 ANO3 ANP32B ANXA2 ANXA3 ANXA5 ANXA6 ANXA7 AP1B1 AP2M1 AP3B2 AP3D1 AP4S1 APBB3 APH1B APOBEC3G APOBR AQP4 AQP5 ARF1 ARF4 ARF5 ARFGEF2 ARFIP1 ARFIP2 ARG2 ARHGAP1 ARHGAP10 ARHGAP19 ARHGAP32 ARHGAP6 ARHGDIA ARHGEF10 ARHGEF15 ARHGEF2 ARHGEF4 ARHGEF7 ARID3A ARID3B ARID4B ARIH2 ARK2N ARL15 ARL2 ARL3 ARL6IP4 ARMCX1 ARMCX6 ARMH3 ARNT2 ARPC5 ARPP19 ARRB2 ARSD ARSF ART3 ARVCF ASB13 ASB6 ASCC3 ASF1B ASGR1 ASH2L ASIC2 ASIC3 ASL ASPA ASTE1 ATAD5 ATAT1 ATF1 ATF5 ATF6 ATF6B ATG4A ATG9A ATMIN ATOX1 ATP13A3 ATP1A2 ATP2A2 ATP2B3 ATP5F1A ATP5F1C ATP5F1E ATP5IF1 ATP5MC1 ATP5MC3 ATP5MF ATP5MG ATP6V0B ATP6V0E1 ATP6V0E2 ATP6V1F ATP6V1G1 ATP6V1H ATP7A ATP8A2 ATR ATRAID ATRN ATRNL1 ATXN2L AURKA AURKAIP1 AURKB AXL B2M BAAT BABAM2 BACE2 BAD BAG2 BAG3 BAG5 BAG6 BAIAP2 BANF1 BARX2 BASP1 BATF3 BAZ1A BBIP1 BBS9 BCAS2 BCL11B BCL2L14 BCL2L2 BCL9 BCLAF1 BDH1 BDH2 BDNF BECN1 BEX3 BIN1 BIN3 BLCAP BLK BLMH BLVRA BLZF1 BMI1 BMP2 BOP1 BPHL BRCA1 BRD4 BRD7 BRD8 BRMS1 BSN BST2 BTBD8 BTD BTG1 BUB1 BUB1B BUB3 BUD23 BUD31 BYSL C11orf21 C11orf24 C11orf68 C19orf53 C1orf159 C2CD5 C5AR1 C5orf22 C8orf33 CA11 CA2 CA4 CACNA1H CACNA2D1 CACNG4 CAD CADM4 CALB1 CALHM2 CALML4 CALY CAMK1G CAMK2B CAMK4 CAMSAP2 CANT1 CAP1 CAPN11 CAPN2 CAPN7 CAPNS1 CARD14 CARF CASC3 CASK CASP1 CASP10 CASP3 CASP6 CASS4 CAST CAV1 CBFA2T2 CBFA2T3 CBLC CBR1 CBX1 CBX3 CC2D1A CCDC177 CCDC186 CCDC22 CCDC57 CCDC88C CCN2 CCN5 CCNA2 CCNB1 CCNB1IP1 CCNB2 CCNC CCND3 CCNF CCNG1 CCNG2 CCNJL CCPG1 CCRL2 CCT4 CCT6A CD151 CD1D CD209 CD22 CD248 CD2BP2 CD300C CD33 CD44 CD48 CD53 CD81 CD8A CD9 CDA CDC123 CDC20 CDC25B CDC27 CDC37L1 CDC42BPB CDC42EP1 CDC5L CDC6 CDCA8 CDH13 CDHR1 CDIP1 CDK1 CDK10 CDK11A CDK2AP1 CDK2AP2 CDK3 CDK4 CDK5RAP2 CDKL3 CDKN2C CDKN3 CDON CDT1 CEBPG CELF1 CELSR3 CENPA CENPF CENPI CENPN CENPO CENPQ CENPU CEP170B CEP290 CEP295 CEP43 CEP55 CEP63 CEP70 CETN2 CETN3 CFAP20 CFAP46 CFAP69 CGREF1 CHAC1 CHCHD7 CHD1 CHD9 CHEK2 CHERP CHI3L1 CHM CHML CHMP1B CHMP7 CHN2 CHPT1 CHRNA10 CHST10 CHST2 CHUK CIAO3 CIDEA CIRBP CIRSR CIZ1 CKAP2 CKAP4 CKAP5 CKS1B CLBA1 CLCF1 CLCN2 CLCN6 CLDN11 CLDN15 CLDN5 CLDN7 CLDN8 CLEC11A CLEC5A CLIC2 CLIC4 CLINT1 CLK3 CLTA CLTB CLTCL1 CMC2 CMPK1 CMTM6 CMTR1 CNDP2 CNIH3 CNKSR1 CNN1 CNNM1 CNNM4 CNOT2 CNOT7 CNP CNPY2 CNR2 CNTLN CNTN1 COA1 COA4 COASY COG2 COG4 COG5 COL4A2 COL9A1 COLGALT1 COMMD4 COMMD8 COPA COPB2 COPG1 COPS4 COPS7A COPS7B COPZ2 COQ6 CORO1C COTL1 COX17 COX5A COX6A1 COX6B1 COX6C COX7A2 COX7C COX8A COXFA4L2 CP CPA3 CPD CPE CPLANE1 CPNE1 CPNE3 CPNE7 CRABP2 CRB1 CRCP CREBBP CRK CRLF3 CRMP1 CRTAP CRY2 CRYZ CSF1 CSK CSNK1A1 CSNK1E CSNK1G1 CSRP1 CSTF2 CTAGE9 CTBP1 CTCF CTH CTNND1 CTNND2 CTPS1 CTPS2 CTRL CTSC CTSL CTSW CUL1 CUL2 CUL4B CUL7 CUTC CUX1 CUX2 CWC25 CWH43 CXADR CXCL12 CXCL14 CXCL3 CXCL9 CXCR3 CXCR6 CYB561D2 CYB5B CYBA CYBB CYBC1 CYC1 CYP20A1 CYP4F3 CYREN CYRIB CYTH1 CYTH2 CZIB DACH1 DAG1 DAGLA DBF4 DBP DBT DCAF1 DCAF10 DCAF11 DCAF17 DCP1A DCPS DCTD DCTPP1 DCX DCXR DDOST DDX1 DDX24 DDX42 DDX46 DDX56 DDX60 DECR1 DENND1A DENND4B DENR DERA DGCR2 DGCR8 DHCR24 DHCR7 DHFR DHX15 DHX16 DHX38 DICER1 DIMT1 DIP2C DIPK1A DIXDC1 DKC1 DLD DLX5 DMAC2 DMAC2L DMD DMTN DNAAF2 DNAH17 DNAJA1 DNAJB5 DNAJB6 DNAJC1 DNAJC10 DNAJC13 DNAJC28 DNAJC4 DNAJC7 DNAJC9 DNAL4 DNALI1 DNM1L DNM2 DNMT1 DOCK5 DOCK9 DOK1 DONSON DOP1A DPEP1 DPH5 DPM2 DPP6 DPP8 DPY19L1 DPYSL2 DRC9 DSG2 DUOX1 DUSP3 DVL3 DYM DYNC2LI1 DYNLL1 DYNLRB1 DYNLT1 EBAG9 EBP ECI2 ECPAS ECT2 EDC3 EDF1 EED EEF1A1 EEF1A2 EEF1AKMT3 EEF1B2 EFCAB11 EFNA3 EFNB1 EFR3A EFR3B EGFR EGLN3 EHBP1 EHHADH EIF2S2 EIF3I EIF3L EIF4A1 EIF4A3 EIF4E EIF4EBP1 EIF4ENIF1 EIF4H EIPR1 ELAVL2 ELOVL1 ELOVL6 ELP1 EMC6 EMC7 EMP1 ENDOG ENO1 ENO2 ENOPH1 ENPEP ENTPD1 ENTR1 ENY2 EP300 EPAS1 EPHA5 EPHB1 EPM2A EPRS1 EPS15 EPS8 EPS8L1 ERCC5 ERG28 ERGIC2 ERH ERI3 ERICH1 ERLIN1 ERLIN2 ERMAP ERO1A ERP44 ESD ESM1 ETF1 ETNK2 EVC EVI2A EVPL EXOSC2 EXOSC4 EXOSC8 EXOSC9 EYA4 EZH1 EZH2 FABP4 FABP5 FABP6 FADS1 FAF1 FAIM FAIM2 FAM131B FAM193A FAM32A FAM53B FAM53C FAN1 FANCI FARSA FASTKD3 FASTKD4 FBL FBN2 FBXL7 FBXO21 FBXO38 FBXO5 FBXO7 FCGR3B FCRL2 FDFT1 FEN1 FERMT1 FEZ2 FGD1 FGD6 FGF5 FGL2 FHL5 FHOD3 FIBP FILIP1L FKBP14 FKBP1A FKBP3 FKBP4 FKRP FLCN FLRT1 FLT1 FOCAD FOSL1 FOXC2 FPR1 FRAT2 FRG1 FRK FRMPD1 FRMPD4 FUT1 FUT6 FXN FXYD7 FZD1 FZD9 G6PC3 GAA GABRB3 GABRD GABRG3 GADD45A GADD45GIP1 GAL3ST1 GALE GALNT1 GAN GAPVD1 GAS7 GATD3 GBP2 GCKR GCNT1 GDE1 GDF15 GDI2 GDPD3 GEMIN2 GFUS GGNBP2 GID4 GIMAP5 GINS2 GIPC1 GJA1 GJA5 GLB1 GLB1L2 GLRB GLRX5 GLS GLT8D1 GLUD2 GLUL GMEB1 GMPR2 GNA11 GNAI3 GNB5 GNG13 GNLY GNPAT GNPTAB GOLGA8H GOLM1 GPATCH2L GPATCH3 GPBP1L1 GPC1 GPI GPLD1 GPN1 GPR161 GPR162 GPR3 GPR37L1 GPR65 GPRIN2 GPX4 GPX7 GRAMD1B GRAP GRB10 GRB14 GRB7 GRIK4 GRIN1 GRINA GRK6 GRM1 GRPEL1 GRSF1 GSDMB GSDMD GSTA3 GSTM4 GSTO1 GTF2A2 GTF2E1 GTF2F1 GTF2H5 GTPBP4 GTSE1 GYG1 H2AC18 H2AZ1 H2BC11 H2BC21 HACD3 HAGH HAPLN2 HARS2 HAS1 HAT1 HBP1 HBS1L HCFC1 HDAC2 HDAC5 HDAC7 HDAC9 HES2 HEXB HGF HGS HHEX HIC1 HIF1A HIF1AN HIGD2A HINFP HIP1R HJURP HK1 HLA-B HLA-DQB2 HLCS HLTF HLX HMG20B HMGA1 HMGCS1 HMMR HMOX2 HNRNPA2B1 HNRNPD HNRNPDL HNRNPL HNRNPU HOOK1 HOPX HOXA3 HOXA7 HOXB6 HOXB7 HOXC10 HOXC13 HOXC5 HOXD10 HOXD11 HPGD HPGDS HPN HPRT1 HPS1 HPS4 HPSE HRH3 HS2ST1 HSBP1 HSD17B10 HSD17B2 HSD17B3 HSD17B6 HSD17B7 HSF4 HSP90AA1 HSPA8 HSPB1 HSPB3 HSPB8 HSPD1 HSPE1 HTATSF1 HTR1E HTR2A HTRA2 HYOU1 IARS1 IARS2 IBTK ICAM3 IDI1 IER3 IER5 IFFO1 IFI16 IFI35 IFITM3 IFNGR2 IFRD2 IFT140 IFT20 IFT25 IFT38 IGF1 IGF1R IGFBP4 IGFBP7 IGSF9B IL10RA IL17RA IL1B IL22RA1 IL23A IL2RA IL33 IL36G IL36R IL4R ILF2 IMPA1 IMPA2 IMPDH2 INA ING4 INKA2 INPP1 INPP5A INTS12 INTS15 INTS3 INTS7 IP6K1 IPO13 IPO7 IQGAP1 IQSEC1 IRAK3 IRAK4 IREB2 IRF5 IRF6 IRS2 ITCH ITGA1 ITGA5 ITGAV ITGB1 ITGB1BP1 ITGB5 ITPK1 ITPKC ITPRID2 JADE1 JADE2 JAG2 JAK3 JCAD JCHAIN JHY JMJD6 JPT1 JTB JUN JUND KALRN KANSL1L KARS1 KAT5 KAT6A KATNB1 KATNIP KCNA1 KCNA5 KCNC1 KCND3 KCNIP2 KCNJ4 KCNK3 KCNMB2 KCNV1 KDELR2 KDM1A KDM2A KDM3A KDM4C KDM4D KDM6A KDM6B KDM7A KDR KDSR KEAP1 KHDRBS1 KHDRBS2 KHNYN KHSRP KIAA0040 KIF14 KIF1A KIF1B KIF23 KIF2A KIF3A KIF3B KIF5B KIFC1 KITLG KL KLF10 KLF8 KLHL9 KLK1 KLK13 KLRB1 KMT5B KPNB1 KPTN KRABD4 KREMEN2 KRI1 KRR1 KRT10 KRT17 KRT18 KRT2 KRT31 KRT32 KRT37 KRT7 KRT75 KTN1 KXD1 KYAT3 L3MBTL1 LAGE3 LAMC1 LARP1 LARP4 LARP4B LATS1 LBR LCOR LCP2 LDAF1 LDAH LDLRAD4 LDOC1 LEP LFNG LGR4 LHPP LILRB2 LIMA1 LIMCH1 LIMD2 LIN7B LIN7C LINS1 LIPA LLGL1 LMAN2L LMNB1 LMO1 LOXL1 LPAR1 LPGAT1 LPIN2 LPP LRBA LRCH3 LRIF1 LRIG2 LRP10 LRP2BP LRPAP1 LRRC15 LRRC2 LRRC32 LRRC49 LRRC59 LRRC8B LRRC8D LSM1 LSM2 LSM3 LSM5 LSM7 LST1 LY6E LY6G5C LYPLA1 LYRM1 LYRM4 MAD2L1 MAGED1 MAGED2 MAGI2 MAGOHB MALL MAN1A1 MAN1A2 MANF MAP2 MAP2K2 MAP2K3 MAP3K11 MAP3K13 MAP3K7 MAP3K8 MAP4 MAP4K2 MAP7 MAP9 MAPK13 MAPK1IP1L MAPK7 MAPK8IP2 MAPK9 MAPKBP1 MAPRE1 MARK1 MARK3 MAT2A MATK MATN1 MATR3 MAX MB MBP MBTD1 MC4R MCCC1 MCM10 MCM2 MCM3 MCM4 MCPH1 MCRS1 MDC1 MDH1 MDH2 ME1 ME2 MED1 MED12 MED13 MED4 MED6 MED9 MEF2A MEF2D MEGF6 MEIS2 MELK MEST METAP1 METTL5 MFF MGAT1 MGMT MIA3 MICU2 MID1IP1 MIER2 MIF MKKS MKNK2 MKRN2 MLEC MLPH MLYCD MMP16 MMP2 MMP24 MMP27 MMP9 MN1 MNAT1 MNDA MOB1A MPC1 MPC2 MPDU1 MPPED2 MPRIP MPZL1 MREG MRM3 MROH7 MRPL12 MRPL15 MRPL16 MRPL19 MRPL20 MRPL34 MRPL39 MRPL42 MRPL46 MRPS12 MRPS2 MRPS34 MRPS7 MRTFA MRTO4 MS4A2 MS4A6A MSH6 MSL1 MSMO1 MSRB2 MT1M MT2A MTA1 MTCH2 MTG1 MTHFS MTIF2 MTMR2 MTOR MTSS1 MVP MX1 MYBL2 MYBPH MYCBP MYCT1 MYL12A MYL4 MYNN MYO16 MYO19 MYO1D MYO9B MYOM1 MYT1 MZF1 MZT2A NAA10 NACA NAGA NALF2 NAMPT NANS NARF NARS1 NAT10 NAV3 NBEAL2 NCAN NCAPD2 NCAPG2 NCAPH NCOA6 NCOR2 NCR3 NDC1 NDOR1 NDRG4 NDST3 NDUFA3 NDUFA5 NDUFA9 NDUFAF1 NDUFAF3 NDUFB11 NDUFB3 NDUFB7 NDUFS1 NDUFS7 NDUFS8 NDUFV2 NECAB3 NECAP2 NECTIN2 NEIL3 NEK9 NELFB NELFE NEMP1 NENF NEO1 NFAT5 NFE2L2 NFKBIE NFYC NHERF2 NHLH1 NHP2 NIN NINJ1 NIPA2 NIPSNAP1 NIT1 NIT2 NKX3-1 NLGN3 NLRP1 NMB NMD3 NME4 NMI NMNAT2 NNMT NOAZFP NOL8 NOLC1 NOP2 NOSIP NPC1 NPDC1 NPEPL1 NPEPPS NPM1 NPM3 NPRL3 NPTN NQO1 NR6A1 NRBP1 NRDC NRG1 NRG2 NRGN NRIP1 NRL NRXN2 NSD1 NSD2 NSD3 NSG1 NSG2 NSUN5 NT5DC2 NT5E NTF3 NUAK1 NUBPL NUCKS1 NUDC NUDCD3 NUDT1 NUDT13 NUMA1 NUP188 NUP205 NUP37 NUP43 NUP50 NUP62 NUP85 NUP93 NVL OGDHL OGG1 OLFML3 OPRL1 OPTN ORC1 ORC5 ORC6 OSBPL10 OSGIN1 OTUD4 OVOL1 OVOL2 OXLD1 OXSM OXSR1 OXTR P2RX1 P2RY1 P3H4 P4HB PACC1 PAFAH1B1 PAICS PAK3 PAM16 PAMR1 PAOX PAQR6 PARL PARP1 PARP11 PARP2 PARP4 PARP8 PATJ PATZ1 PAX3 PBXIP1 PCBD1 PCCB PCDH7 PCDHA9 PCDHB11 PCGF2 PCK1 PCM1 PCMT1 PCNX1 PCNX2 PCSK1 PDCD11 PDE3A PDE5A PDE6B PDE8B PDE9A PDHA1 PDHB PDHX PDLIM1 PDLIM3 PDLIM7 PDPR PDSS1 PDSS2 PDZD7 PDZRN4 PEBP1 PEG10 PEG3 PEMT PEX14 PEX2 PEX5L PFAS PFKFB2 PFKFB3 PFKFB4 PFKL PFKP PFN1 PFN2 PGAM1 PGAP2 PGF PGGHG PGLS PGM1 PGPEP1 PGRMC2 PHB1 PHGDH PHKG1 PHKG2 PHLDA1 PI4K2A PIBF1 PICALM PIERCE1 PIGB PIGC PIGZ PIH1D1 PIK3CA PIK3R1 PILRB PIN1 PIP4K2B PIP5K1A PIP5K1C PITPNM1 PITRM1 PITX1 PKM PKMYT1 PKP1 PKP4 PLA2G2A PLA2G4A PLA2G4C PLA2G6 PLAAT1 PLAG1 PLAGL1 PLAUR PLD2 PLEC PLEKHA5 PLEKHF1 PLEKHG3 PLEKHH3 PLEKHM1 PLEKHO1 PLEKHO2 PLIN2 PLIN3 PLOD3 PLPP2 PLSCR3 PLSCR4 PLXNB1 PLXNB3 PMPCB PMS1 PMVK PNMA2 PNO1 PNP PNPLA3 PNPLA4 PNPO PNRC1 POFUT1 POGK POGLUT1 POLA1 POLA2 POLD1 POLD2 POLD4 POLDIP2 POLE POLE2 POLR1C POLR2A POLR2B POLR2F POLR2H POLR2I POLR2J POLR2L POLR3D POLR3E POLR3K POP5 POR POU2AF1 PPA1 PPA2 PPARA PPAT PPCS PPFIBP1 PPIA PPIH PPIL2 PPIP5K1 PPIP5K2 PPP1CA PPP1CC PPP1R12A PPP1R17 PPP3CC PPP5C PPP6C PPP6R1 PPP6R3 PRAMEF10 PRC1 PRCP PRDM1 PRDM10 PRDX1 PRDX2 PRDX3 PRDX4 PREB PRELID3B PRF1 PRIM1 PRIM2 PRKAA2 PRKAB2 PRKAR2A PRKCZ PRKDC PRKG1 PRKN PRMT1 PRMT3 PRNP PRODH PRORP PROS1 PRPF18 PRPF19 PRPF4 PRPF40A PRR13 PRR7 PRSS12 PRSS21 PRUNE2 PSAT1 PSEN1 PSMA3 PSMA4 PSMA5 PSMA7 PSMB1 PSMB2 PSMB3 PSMB4 PSMC1 PSMC6 PSMD1 PSMD12 PSMD4 PSMD8 PSMD9 PSME2 PSME3 PSME3IP1 PSMG1 PSMG2 PSORS1C2 PTBP1 PTBP2 PTCD3 PTEN PTGES3 PTGS1 PTGS2 PTK2 PTMA PTP4A1 PTP4A3 PTPN12 PTPN22 PTPRB PTPRF PTPRG PTPRO PTPRZ1 PTTG1 PUM3 PUS1 PWP1 PXMP2 PXN QDPR QTRT1 R3HCC1L R3HDM1 RAB15 RAB1B RAB27A RAB3GAP2 RAB4B RAB6B RABEPK RABGAP1L RACK1 RAD17 RAD51AP1 RAD51D RAD52 RAF1 RAI14 RAI2 RALGAPB RALGPS2 RANBP1 RANBP10 RANBP6 RAP1A RAP1B RAP1GAP RAP1GDS1 RAPGEF3 RAPGEF4 RARG RARRES2 RASAL1 RASGRF1 RBBP4 RBM14 RBM23 RBM3 RBM34 RBM38 RBM41 RBM42 RBMS3 RBPMS RBX1 RCBTB2 RDH11 REEP4 REST RETREG1 RETREG3 RFC2 RFC4 RFC5 RFPL2 RFTN1 RFWD3 RFXAP RGCC RGL2 RGP1 RGS1 RHBDL1 RHCE RHEB RHOA RHOG RIC8A RIF1 RING1 RIPK1 RIPK4 RIPOR1 RITA1 RLN2 RMI1 RMND1 RNASE6 RNASEH1 RNASEH2A RND3 RNF114 RNF121 RNF13 RNF14 RNF19A RNF220 RNF5 RNFT2 RO60 ROCK1 ROM1 ROR1 ROR2 RPA2 RPA3 RPA4 RPAP2 RPGRIP1L RPH3AL RPL10A RPL11 RPL12 RPL17 RPL19 RPL23A RPL26L1 RPL27 RPL27A RPL31 RPL32 RPL35A RPL36 RPL36AL RPL37 RPL39L RPL4 RPL6 RPLP0 RPP30 RPRD2 RPS12 RPS15A RPS19 RPS2 RPS20 RPS23 RPS24 RPS3A RPS4X RPS4Y1 RPS6 RPS6KA1 RPS7 RPS8 RPSA RRAGA RRAGC RRBP1 RREB1 RRM1 RRP15 RSAD1 RSAD2 RSL1D1 RSRC2 RTF2 RTN2 RTRAF RUNX1T1 RUSC2 RUVBL1 RUVBL2 RWDD1 RXRG S100A13 SAC3D1 SACM1L SACS SAE1 SAFB2 SALL1 SALL2 SAMD4A SAMSN1 SAP130 SAR1A SAV1 SAYSD1 SBNO2 SCAF4 SCAF8 SCAMP5 SCAND1 SCAP SCARB1 SCARF1 SCFD1 SCG2 SCGB1D2 SCN1B SCN2B SCN3A SCN4A SCN8A SCNN1D SCPEP1 SCYL3 SDHC SDHD SDR39U1 SEC11A SEC14L1 SEC16A SEC23IP SEC24B SEC24C SEC31B SEC61A1 SEC61G SECISBP2L SEH1L SELENOT SELPLG SENP6 SENP7 SEPHS1 SERBP1 SERPINB1 SERPINB6 SERTAD3 SETD2 SF1 SF3B5 SFI1 SFPQ SFRP5 SFT2D2 SGCD SGK1 SGK2 SGSM3 SH2B1 SH2D3A SH3BGRL3 SH3GL2 SH3GLB1 SHB SHLD2 SHQ1 SIGIRR SIGMAR1 SIK1 SIM1 SIRPA SIVA1 SKAP1 SKIC2 SKP2 SLAMF7 SLC10A3 SLC11A2 SLC12A7 SLC12A8 SLC12A9 SLC15A3 SLC16A3 SLC16A4 SLC16A5 SLC16A6 SLC16A7 SLC17A6 SLC1A3 SLC1A5 SLC1A6 SLC22A5 SLC23A2 SLC24A1 SLC24A3 SLC25A10 SLC25A3 SLC25A4 SLC28A3 SLC2A11 SLC31A1 SLC33A1 SLC35B1 SLC35F2 SLC35H1 SLC37A1 SLC37A4 SLC38A1 SLC38A2 SLC3A2 SLC44A4 SLC4A2 SLC4A3 SLC52A1 SLC5A1 SLC75A1 SLC7A1 SLC7A5 SLCO1A2 SLIRP SLIT3 SLPI SMAD1 SMAD2 SMAD7 SMAD9 SMARCC2 SMARCD2 SMARCE1 SMC4 SMG8 SMG9 SMNDC1 SMS SMUG1 SNCB SNPH SNRNP200 SNRNP27 SNRPB SNRPD1 SNRPF SNUPN SNW1 SNX16 SNX17 SNX27 SNX6 SNX7 SOAT1 SOD1 SOD3 SORT1 SOSTDC1 SOX10 SOX13 SOX18 SPAG5 SPAG7 SPATA20 SPC25 SPCS3 SPG21 SPI1 SPIDR SPON1 SPON2 SPR SPRED2 SPRY2 SPSB3 SPTAN1 SPTB SPTBN4 SPTBN5 SPTLC2 SPX SQOR SQSTM1 SRCAP SRD5A1 SREK1 SRP72 SRPK3 SRPRA SRPRB SRPX SRPX2 SRRT SRSF1 SRSF3 SRSF4 SS18 SSBP1 SSBP2 SSR2 SSX7 ST6GAL1 ST8SIA3 STAMBP STARD5 STAT1 STAT2 STEAP1B STEEP1 STIL STIMATE STK17A STK39 STMN1 STON1 STRADA STRN3 STX10 SUCLG2 SUCO SUMO1 SUMO3 SUN1 SUPT16H SUPT20H SUPT6H SURF2 SUSD4 SUSD5 SUSD6 SUV39H1 SUZ12 SYNCRIP SYNE2 SYNGR2 SYP SYPL1 SYT5 SZRD1 TAB2 TACSTD2 TAF10 TAF1A TAF1B TAF2 TAF6L TAGLN2 TANK TAOK3 TAP2 TAPBP TARS2 TAS2R16 TASL TATDN2 TAX1BP3 TBC1D15 TBC1D22A TBC1D2B TBC1D8 TBC1D9 TBCD TBL1X TBL1XR1 TBP TBPL1 TBX21 TBX3 TCEA2 TCEAL2 TCIM TCN1 TCOF1 TCTA TDG TDP1 TDRD7 TECR TEK TENT4A TEP1 TERF1 TERF2IP TES TESK1 TEX10 TFAM TFDP1 TFE3 TFF3 TFR2 TGFBI TGFBR1 THAP11 THBD THBS3 THOC7 THUMPD2 TIE1 TIGAR TIMELESS TIMM10 TIMM23 TIMM8B TIMM9 TIMP3 TIPIN TJAP1 TJP1 TK1 TK2 TLCD3A TLE1 TLE3 TLE5 TLL2 TLN2 TLR3 TLR6 TM4SF1 TM9SF3 TMBIM6 TMCC2 TMCO1 TMCO6 TMED10 TMED2 TMED5 TMEM100 TMEM106C TMEM109 TMEM11 TMEM126B TMEM147 TMEM151B TMEM158 TMEM176B TMEM183A TMEM208 TMEM214 TMEM243 TMEM38B TMEM40 TMEM59 TMEM59L TMEM9B TMLHE TMUB2 TNC TNFRSF10B TNFRSF21 TNFSF14 TNFSF9 TNIP1 TNKS TNNC1 TNXB TOM1L1 TOMM20 TOMM34 TOP1 TOP3B TOP6BL TOR1A TOX3 TOX4 TP53 TP53BP2 TPCN1 TPD52 TPGS2 TPI1 TPM2 TPO TPST1 TPT1 TPX2 TRAF1 TRAF3IP3 TRAK2 TRAP1 TRAPPC3 TRAPPC4 TRDMT1 TREX2 TRIB1 TRIB3 TRIM15 TRIM2 TRIM21 TRIM25 TRIM32 TRIM36 TRIM45 TRIM52 TRIP13 TRMT61B TROAP TRPC6 TRPM2 TSC1 TSC22D1 TSEN34 TSGA10 TSHZ2 TSKS TSN TSNAXIP1 TSPAN1 TSPAN3 TSPAN6 TSPYL1 TSR1 TTC1 TTC23 TTC3 TTC38 TTF2 TTLL1 TUBA1A TUBA1B TUBA4A TUBB2A TUBB6 TUBG1 TUBG2 TUBGCP4 TULP3 TWF1 TWF2 TXLNA TXN TXNDC15 TXNL4A TXNRD1 TYMS UAP1 UBA52 UBAP2L UBE2A UBE2C UBE2E1 UBE2Q1 UBE2S UBE3C UBE4B UBOX5 UBP1 UBR4 UBR5 UBXN4 UCHL5 UGDH UGT8 UNC119 UNC5B UQCC1 UQCR10 UQCR11 UQCRC1 UQCRC2 UQCRFS1 UQCRQ URI1 URM1 USF2 USP1 USP14 USP19 USP2 USP22 USP27X USP4 USP47 USP49 USP6NL USP7 UTP11 UTP3 UXS1 VAMP4 VAMP5 VANGL1 VAPA VAPB VAT1 VAV1 VCL VCP VCPIP1 VDAC1 VEGFA VEZF1 VGLL4 VIL1 VIPAS39 VKORC1 VPS16 VPS28 VPS35L VPS4A VPS51 VPS53 VRK1 VRK3 VWA1 WAC WASHC4 WDR1 WDR12 WDR37 WDR46 WDR47 WDR6 WDR82 WEE1 WFDC1 WIPI1 WNT6 WRN WSB2 WWP1 XAB2 XCL1 XPO1 XPOT XRCC5 XYLT1 YAF2 YIPF4 YJU2 YJU2B YKT6 YME1L1 YOD1 YPEL5 YTHDC1 YTHDF1 YTHDF2 YTHDF3 YWHAE YWHAQ ZAP70 ZBTB11 ZBTB22 ZBTB32 ZBTB40 ZBTB6 ZC2HC1C ZC3H11A ZC3H7B ZC4H2 ZCCHC4 ZDHHC13 ZDHHC24 ZEB1 ZFAND1 ZFAND5 ZFHX2 ZFHX4 ZFP36 ZFP36L1 ZFP64 ZFPM2 ZFR2 ZHX3 ZKSCAN3 ZKSCAN8 ZMAT4 ZMIZ1 ZMIZ2 ZMYM1 ZMYM2 ZMYM3 ZNF10 ZNF133 ZNF136 ZNF140 ZNF146 ZNF180 ZNF185 ZNF202 ZNF22 ZNF222 ZNF225 ZNF234 ZNF250 ZNF267 ZNF268 ZNF273 ZNF280D ZNF302 ZNF35 ZNF391 ZNF395 ZNF415 ZNF423 ZNF440 ZNF442 ZNF444 ZNF446 ZNF550 ZNF609 ZNF654 ZNF667 ZNF668 ZNF669 ZNF672 ZNF675 ZNF688 ZNF711 ZNF750 ZNF75D ZNF804A ZNF821 ZNF862 ZNHIT3 ZSWIM8 ZWILCH
